Paper: PMC4469492
Gene lists read by software from the paper's tables and supplementary files (Rummagene). Names were converted to human gene symbols, whatever the organism studied; row order is not kept.

Column: v1.xml-Table_1-Gene1
Genes (5): FILIP1L, WNT2, WNT4, WNT5A, WNT5B
